Paper: PMC3753782
Gene lists read by software from the paper's tables and supplementary files (Rummagene). Names were converted to human gene symbols, whatever the organism studied; row order is not kept.

Column: v1.xml-Table_1-Known_genes
Genes (18): MSMB, KLK3, JAZF1, THADA, SLC25A37, LMTK2, TNRC6B, EHBP1, HNF1B, CTBP2, TET2, NKX3-1, SLC22A3, PPP1R14A, EEFSEC, MYEOV, ITGA6, PDLIM5
